Paper: PMC6926424
Source: Rummagene, which extracts columns of genes from supplementary tables. Genes are given as human symbols even where the study used another organism, and not in the table's order.

Column: BMRI2019-8308694.nxml--Gene_symbol
Caption: statistical samples included 50 normal samples and 369 hepatocellular carcinoma samples. As shown in **Table 4**  TCGA analysis of key module genesF valueVHLCDC26ANAPC11UBE2L3SOCS3NEDD8UBE2G1HECTD2
Genes (11): UBE2F UBAP2 LIG1 RHOT1 NUP107 RSL1D1 MYH9 RAB43 MFN2 CAMSAP1 ZFR

Column: BMRI2019-8308694.nxml--Module_gene
Caption: statistical samples included 50 normal samples and 369 hepatocellular carcinoma samples. As shown in **Table 4**  TCGA analysis of key module genesF valueVHLCDC26ANAPC11UBE2L3SOCS3NEDD8UBE2G1HECTD2
Genes (8): ANAPC11 VHL NEDD8 CDC26 HECTD2 SOCS3 UBE2G1 UBE2L3
